Paper: PMC5877771
Source: Rummagene, which extracts columns of genes from supplementary tables. Genes are given as human symbols even where the study used another organism, and not in the table's order.

Column: ijms-19-00910.nxml--Gene
Caption: **Table 4**  Gene co-expression from GeneManiaCEBPDEFNA4EFNA3EPHA3RRBP1TRIB1CLUCLUL1EFNA5KLF5FBXW7CEBPBTNC
Genes (31): ADAMTSL3, ADRA1A, AMY2B, CHRFAM7A, CLEC18B, CLU, DMBT1, DPY19L2, EPHA3, ETS2, EYA1, FCGR3B, FILIP1, FMN2, GSTM1, HSPA6, KLF5, LOC391322, MLIP, MPP2, NAGS, PNMA2, POU5F1B, SCARA3, SPART, SYCE1, TARP, THSD7B, TP63, TRIB1, ZDHHC11

Column: ijms-19-00910.nxml--Gene_Name
Caption: **Table 4**  Gene co-expression from GeneManiaCEBPDEFNA4EFNA3EPHA3RRBP1TRIB1CLUCLUL1EFNA5KLF5FBXW7CEBPBTNC
Genes (21): ADAMTSL3, CLU, DMBT1, DPY19L2, EPHA3, ETS2, EYA1, FCGR3B, FILIP1, FMN2, HSPA6, KLF5, MPP2, NAGS, PNMA2, SCARA3, SPART, THSD7B, TP63, TRIB1, ZDHHC11

Column: ijms-19-00910.nxml--Entity_1
Caption: **Table 4**  Gene co-expression from GeneManiaCEBPDEFNA4EFNA3EPHA3RRBP1TRIB1CLUCLUL1EFNA5KLF5FBXW7CEBPBTNC
Genes (14): ALOX12, CEBPB, CEBPD, CLUL1, EFNA1, EFNA3, EFNA4, FBXW7, LYN, MYBL2, NUCB2, RRBP1, TNC, XRCC6

Column: ijms-19-00910.nxml--Entity_2
Caption: **Table 4**  Gene co-expression from GeneManiaCEBPDEFNA4EFNA3EPHA3RRBP1TRIB1CLUCLUL1EFNA5KLF5FBXW7CEBPBTNC
Genes (13): CEBPB, CEBPD, CLU, CLUL1, EFNA3, EFNA4, EFNA5, EPHA3, FBXW7, KLF5, RRBP1, TNC, TRIB1
